Paper: PMC9899199
Source: Rummagene, which extracts columns of genes from supplementary tables. Genes are given as human symbols even where the study used another organism, and not in the table's order.

Column: 12035_2022_Article_3148.nxml--PRRs
Caption: proinflammatory and restorative cytokines simultaneously, thereby inducing microglia phenotypic transitioning to a transitional phenotype [8**1**]  Pattern recognition receptors expressed on microgliaToll-like receptorsTLR2TLR3TLR4TLR9NOD-like receptorsNLRP3NLRP12C-type lectin receptorsNucleic acid receptorsImmune receptorsCD33
Genes (7): NLRP12, TLR2, TLR4, TLR3, TLR9, CD33, NLRP3
